Paper: PMC5030704
Gene lists read by software from the paper's tables and supplementary files (Rummagene). Names were converted to human gene symbols, whatever the organism studied; row order is not kept.

Column: srep33534.nxml--Kinase
Caption: 25 nM, whereas gefitinib was classified in Category V (actual Kd = 6.9 μM) (**Table 5**)  The experimental results from KINOMEscan scanELECT10 μMTNIKABL2MEK1EGFRACK1PDPK1PIK3CA
Genes (7): PIK3CA, TNIK, ABL2, MAP2K1, EGFR, PDPK1, TNK2
